Source: Rummagene, which extracts columns of genes from supplementary tables. Genes are given as human symbols even where the study used another organism, and not in the table's order.

Genes (10): BDNF CCL2 CCR2 FGF1 GDNF HGF IL10 PIGF THBS4 VEGFA
Column: SCI2021-9923566.nxml--Transfected_gene
Caption: cytokines, such as BDNF, GDNF, PLGF, and hepatocyte growth factor (HGF), are shown in **Table 2**  Gene transfection in the treatment of IS with MSCsBDNFGDNFHGFPIGFFGF1Ang; VEGF; Ang+ VEGFVEGFHif-1αTSP4IL-10CCR2CCL2Ngn1Noggin

Paper: PMC8219421
